Paper: PMC5121356
Source: Rummagene, which extracts columns of genes from supplementary tables. Genes are given as human symbols even where the study used another organism, and not in the table's order.

Column: main.nxml--Gene
Caption: by logistic regression analysis with adjustment for age, sex, and BMI (P = 0.044) (**Table 5**)  Association of the ten tagSNPs of the incretin-related genes with onset of type 2 diabetesWWDPP4IntergenicGCGPCSK1GLP1RGIPGIPR
Genes (7): GCG, GLP1R, GIPR, GIP, DPP4, ABCC11, PCSK1
